Paper: PMC3583143
Source: Rummagene, which extracts columns of genes from supplementary tables. Genes are given as human symbols even where the study used another organism, and not in the table's order.

Column: 1471-2164-13-636-S4.xls-Leo_scores-Symbol
Caption: top 20 methylation probes, associated with 19 expression probes that were significantly associated with 1**4**  Additional file 4Table S3. Is a table with all LEO results. Combinations that have a LEO score above 0.8 for the model S>M>E are shown in light yellow of which LEO scores above 3 are shown in dark yellow. For the reverse model (S>E>M) combinations with a LEO score above 0.8 are shown in orange. Significant p-values (above 0.01) are coloured in green  Click here for file
Genes (20): LCLAT1 CTSW CDC16 GSTM3 ACCS NAPRT PLAAT3 TACSTD2 PLA2G4C HP SCP2 MGMT BTN3A2 SPATC1L CLEC4C METTL27 QDPR SPG7 PNMA3 SRXN1

Column: 1471-2164-13-636.nxml--Gene_symbol
Caption: 44 combinations (29.9%) with a LEO score above 0.8, involving seven unique genes (Table **3**)  Top results LEO analysis, Results for top SNPsBTN3A2HPCTSWNAPRT1PHACSPNMA3CDC16HRASLS3TACSTD2SRXN1C21orf56WBSCR27GSTM3
Genes (13): SPATC1L PNMA3 BTN3A2 CDC16 METTL27 PLAAT3 TACSTD2 GSTM3 CTSW NAPRT HP SRXN1 ACCS
